Source: Rummagene, which extracts columns of genes from supplementary tables. Genes are given as human symbols even where the study used another organism, and not in the table's order.

Genes (7): ACTB CALR DNER GAPDH PDPN RTN4 VEGFA
Column: pharmaceuticals-18-00583.nxml-Table_4-Gene

Paper: PMC12030002
